Paper: PMC9028746
Source: Rummagene, which extracts columns of genes from supplementary tables. Genes are given as human symbols even where the study used another organism, and not in the table's order.

Column: thc-30-thc228013.nxml--Genes
Caption: parameters and all the training data, a classifier having 49 genes was constructed (Table **1**)  The selected 49 genes from chronic obstructive pulmonary disease gene expression dataNSUN5PMS2P1CYFIP2THAP7TMEM134ZNF775TSTD1DNLZUBIAD1IL21RRASGRP2SDR39U1
Genes (12): CTC1, FCMR, FIP1L1, FOXP1, GPCPD1, IRAK3, MMP1, MMP12, OFD1, RAB43, TGFB2, USP20

Column: thc-30-thc228013.nxml--Unnamed_1
Genes (12): AQP9, BCL6, EFHC2, FAM13A, MTERF4, NOSIP, NUMA1, PAK2, PPARD, PTEN, SOD2, VAPB

Column: thc-30-thc228013.nxml--Unnamed_2
Genes (12): BACH2, FBXO46, HIVEP2, HMCES, ITPKB, LONP1, NMT2, NUDT16L1, PATZ1, SFMBT1, SLC25A38, SNRPN

Column: thc-30-thc228013.nxml--Unnamed_3
Genes (11): CYFIP2, DNLZ, IL21R, NSUN5, RASGRP2, SDR39U1, THAP7, TMEM134, TSTD1, UBIAD1, ZNF775
